Paper: PMC13602869
Source: Rummagene, which extracts columns of genes from supplementary tables. Genes are given as human symbols even where the study used another organism, and not in the table's order.

Column: v1.xml-Table_1-Gene; v1.xml-Table_1-Ensembl
Genes (11): MESP1 NKX3-2 BMP2 SOX2 PXDN WNT5A FGF9 SIX4 ID3 CDH2 VIM
